Paper: PMC6646374
Source: Rummagene, which extracts columns of genes from supplementary tables. Genes are given as human symbols even where the study used another organism, and not in the table's order.

Column: 41598_2019_Article_47076.nxml--Gene
Caption: the statistical test was checked on each chromosome. The common bi-allele SNPs in the **1**  Information of SNPs mapping “reviewed” genesLYSTROR1BMP8BCCHCR1DPP6INPP5FNLRP14JAG2CBFA2T3TXNRD2
Genes (10): NLRP14, BMP8B, INPP5F, ROR1, JAG2, CCHCR1, DPP6, TXNRD2, CBFA2T3, LYST
